Paper: PMC11920082
Gene lists read by software from the paper's tables and supplementary files (Rummagene). Names were converted to human gene symbols, whatever the organism studied; row order is not kept.

Column: 41598_2025_92028_MOESM6_ESM.xlsx-Sheet1-The_sequence_of_primers_used_in_the_current_study
Genes (9): RHOV, EGLN3, GPR87, CDC45, GAPDH, SACK1A, MYBL2, SLC2A1, UBE2C
